Gene lists read by software from the paper's tables and supplementary files (Rummagene). Names were converted to human gene symbols, whatever the organism studied; row order is not kept.

Genes (20): RBM27 NIP7 RPL11 RAB5A SDAD1 NOP16 HYOU1 NDUFB10 RTF1 SLC29A2 ETV1 GBF1 AUNIP PRDM8 BNIP1 TMEM182 RAMP1 TAS2R19 TSR2 DNM2
Column: pnas.202307423.nxml-Table_1-TK-Neo_screen_n_2

Genes (20): PRDM8 NTMT2 TMEM182 LRRC18 IPO9 TAS2R19 LLGL1 RNASE9 AUNIP SEPTIN14 COL24A1 PLPP7 RAMP1 PABIR2 RBM27 CCSER2 CD63 LGR5 TTC16 RAB5A
Column: pnas.202307423.nxml-Table_1-Unnamed_4

Paper: PMC10756275
